Paper: PMC3982326
Gene lists read by software from the paper's tables and supplementary files (Rummagene). Names were converted to human gene symbols, whatever the organism studied; row order is not kept.

Column: NIHMS550058-supplement-1.xlsx-Sheet1-Unnamed_1
Caption: 882 down-regulated genes (p<0.01, >3-fold change, average intensity >25) in cells constitutively expressing HOXA1 (**Table S1**)  Table S1Probe sets differentially regulated > 3-fold in WM115 cells expressing HOXA1 (P<0.01) and SkMel30 expression values for the same probe sets
Genes (1684): A2M, AASS, ABAT, ABCA5, ABCB5, ABCB9, ABCC2, ABCC3, ABCG1, ABCG5, ABLIM1, ABTB3, ACAD11, ACADM, ACOX2, ACSL3, ACSL5, ACTG2, ACTN2, ACVR2B, ADAM12, ADAM23, ADAMTS1, ADAMTS17, ADCY1, ADCY7, ADD2, ADD3, ADGRE1, ADORA1, ADRB2, AFG2A, AGA, AGFG2, AGPAT4, AGPAT5, AGTRAP, AHNAK2, AHR, AHRR, AIF1L, AJUBA, AKAP7, AKNAD1, AKR1C2, AKR1C3, AKT3, ALAS1, ALDH1A1, ALDH1L2, ALDH2, ALDH6A1, ALG10B, ALG6, ALMS1, ALPL, ALS2CL, ALX1, AMACR, AMPH, ANGPT1, ANGPTL4, ANGPTL7, ANKDD1A, ANKH, ANKRD1, ANKRD11, ANKRD12, ANKRD13C, ANKRD28, ANKRD33B, ANKRD44, ANKRD50, ANP32E, ANTXR1, ANTXR2, ANXA3, ANXA8L1, ANXA9, AOC2, AOX1, AP1M2, AP1S3, APCDD1, APOBEC3F, APOC1, APOD, APOE, AQP3, AREG, ARFGEF3, ARHGAP15, ARHGAP18, ARHGAP24, ARHGAP27, ARHGAP29, ARHGAP42, ARHGAP45, ARHGAP5, ARHGAP6, ARHGDIB, ARHGEF6, ARHGEF9, ARID3B, ARID5B, ARL4C, ARMC9, ARNT2, ART3, ASNS, ASPA, ASPHD1, ASPM, ASS1, ATF3, ATF5, ATG2B, ATG3, ATG4C, ATOH8, ATOSA, ATP10B, ATP12A, ATP13A2, ATP2A3, ATP6V1C2, ATP7A, ATP7B, ATP8B1, AZGP1, B3GALT2, B3GNT5, B3GNT7, BAALC, BACH1, BAHCC1, BATF2, BBS12, BBS7, BBX, BCAR3, BCAS3, BCAS4, BCAT1, BCL2, BCL2L1, BCR, BDH2, BDKRB2, BEST1, BEX5, BFSP1, BICD1, BICDL1, BID, BMP2, BMP8B, BNC2, BOK, BRD7, BRWD3, BTBD16, BTD, BTN3A1, BTN3A2, BTN3A3, C10orf90, C12orf75, C12orf76, C14orf93, C19orf33, C1QTNF3, C1S, C1orf21, C1orf226, C3, C3AR1, C3orf38, C3orf52, C3orf70, C5, C5orf46, C5orf58, CA12, CA13, CA8, CACNG6, CADM3, CALB1, CAMK2B, CAPN1, CAPN15, CAPN3, CARD10, CARD11, CARS1, CASP6, CASQ2, CAVIN1, CBLB, CBR4, CBX3, CCAR2, CCDC107, CCDC181, CCDC50, CCDC69, CCDC70, CCDC78, CCDC80, CCDC85C, CCDC88A, CCDC88B, CCDC88C, CCK, CCL26, CCL28, CCL3L3, CCL4, CCL5, CCN1, CCNA1, CCND2, CCNJL, CCRL2, CCSAP, CD109, CD177, CD200, CD24, CD274, CD300C, CD302, CD33, CD36, CD40, CD47, CD53, CD55, CD74, CD82, CD96, CDC42EP1, CDC42EP2, CDC42EP4, CDCP1, CDH19, CDH4, CDH5, CDK19, CDK5R2, CDKN1C, CDKN2A, CEACAM1, CELF2, CELSR2, CEMIP, CENPC, CENPF, CENPV, CEP170, CEP350, CEP44, CEP68, CEP70, CERT1, CES1, CFAP20DC, CFAP300, CFAP95, CFAP97, CFD, CFLAR, CGGBP1, CGN, CHGB, CHL1, CHMP4C, CHRM3, CHRNA1, CHRNB1, CHST15, CHST6, CHST7, CIITA, CILK1, CIRSR, CLCF1, CLDN1, CLDN4, CLEC2B, CLMB, CLMN, CLMP, CLTB, CLU, CMIP, CNFN, CNN1, CNN2, CNR1, CNTLN, CNTNAP3B, CNTRL, COL13A1, COL15A1, COL1A2, COL4A3, COL5A2, COL7A1, COLEC12, COLGALT2, CORO1A, CORO2B, CPA4, CPN1, CPS1, CRABP2, CREB3, CREBRF, CRIP1, CRISPLD2, CRLF1, CRYAB, CRYBG2, CRYL1, CSF2, CSF2RA, CSGALNACT1, CSMD1, CSPG4, CSRNP1, CSTA, CT83, CTBS, CTHRC1, CTNND2, CTSC, CTSD, CTSE, CTSF, CTSK, CTSS, CUBN, CXCL1, CXCL14, CXCL16, CXCL2, CXCL3, CXCL8, CXCR2, CYB5R2, CYBA, CYBRD1, CYP11A1, CYP1B1, CYP26B1, CYP2U1, CYP3A7, CYP7B1, DAAM2, DAB1, DAGLB, DAZAP2, DBN1, DCAF10, DCT, DCUN1D3, DDAH1, DDAH2, DDIT4, DDR1, DDR2, DDX25, DDX49, DEF8, DEFA1B, DEFB103B, DENND1A, DENND3, DENND5B, DEPDC7, DEPP1, DHRS1, DHRS2, DHX36, DIAPH2, DIP2C, DISC1, DISP2, DIXDC1, DKK3, DLK2, DLX6, DMD, DMKN, DMRT2, DNAH2, DNAH5, DNAH9, DNAJB1, DNAJC13, DNAJC6, DNER, DNLZ, DNMBP, DNMT3A, DNTTIP1, DOCK10, DOCK7, DOK4, DPF3, DPP3, DPP6, DPPA4, DPY19L3, DPY19L4, DPYD, DRAXIN, DSE, DSP, DSTYK, DTX4, DUSP19, DUSP3, DUSP5, DUSP7, DYNC2H1, DYNC2LI1, DYNLT3, DZIP3, EBF1, EBI3, ECE1, ECM1, ECSCR, EDEM3, EDIL3, EDN1, EDN3, EDNRB, EEA1, EEF1A2, EFCAB7, EFHD2, EFNA5, EFR3B, EGFL8, EGFR, EGLN3, EHBP1, EHD1, EHD2, EHD4, EHHADH, EIF5B, ELAPOR1, ELAVL2, ELF1, ELF4, ELL2, ELMO1, ELOB, ELOVL1, ELOVL2, ELOVL7, EMP3, EMX2, EN1, EN2, ENAH, ENOX1, ENPP2, ENTHD1, ENTPD3, EOMES, EPB41L1, EPB41L3, EPB41L4B, EPHA4, EPHB1, EPHB2, EPHX4, EPS8, ERAP1, ERBB3, ERO1B, ERRFI1, ESM1, ESRP1, ETS1, ETV1, EVI2B, EXTL1, EXTL3, EYA1, EYA2, EYA4, EZR, F2RL1, F2RL2, F3, FABP3, FABP6, FABP7, FADS3, FAM117B, FAM133A, FAM13A, FAM13C, FAM167A, FAM241B, FAM43A, FANCB, FAP, FAXC, FAXDC2, FBLIM1, FBLN1, FBXL13, FBXL16, FBXL4, FBXL7, FBXO2, FBXO32, FBXO7, FCGR2A, FCGR2B, FCGR2C, FCMR, FCRLA, FDFT1, FDX2, FEM1B, FERMT1, FGD4, FGD6, FGF1, FGF18, FGFBP2, FGFBP3, FGFR1, FGFR3, FGL2, FHDC1, FHL1, FIBCD1, FIGN, FKBP7, FLI1, FLNB, FLRT2, FLRT3, FLT1, FMN1, FMN2, FMNL2, FOLR3, FOSL2, FOXC2, FOXD1, FOXD3, FOXF1, FRA10AC1, FREM1, FREM2, FRMD3, FRMD4B, FRMD5, FRMD6, FST, FSTL1, FSTL3, FXYD3, FZD2, FZD7, G0S2, GAB1, GABBR2, GAD1, GAL, GALNT10, GALNT12, GALNT14, GAPDHS, GARIN1B, GAS2, GAS2L3, GAS6, GAS7, GASK1B, GATAD2B, GCH1, GCNT1, GCOM1, GDA, GDNF, GDPD1, GDPD5, GFOD1, GFPT2, GFRA2, GIMAP5, GJB2, GJB3, GK, GLDC, GLI3, GLIPR1, GLIPR2, GLIS2, GLRX, GLUD1, GLUD2, GMIP, GNAQ, GNAS, GNG11, GNG2, GNG7, GNPTAB, GOLT1A, GPATCH2, GPC4, GPC6, GPM6B, GPNMB, GPR137B, GPR155, GPR158, GPR160, GPR161, GPR39, GPR87, GPRC5A, GPRC5B, GPRC5C, GPT2, GPX3, GRAMD2B, GRHL1, GRIK2, GRIP2, GSN, GSTA4, GTF2H1, GULP1, GYG2, H1-2, H2AC19, H2BC12L, H2BC5, H2BC9, H3C4, H3C7, H4C15, HAS2, HAS3, HAVCR2, HBEGF, HBP1, HCLS1, HDAC4, HEBP2, HECA, HELZ, HES2, HES4, HEY1, HEY2, HIC1, HLA-DMA, HLA-DMB, HLA-DOA, HLA-DPA1, HLA-DPB1, HLA-DQA1, HLA-DQA2, HLA-DQB1, HLA-DRA, HLA-DRB1, HLA-DRB4, HMBOX1, HMCN1, HMGCR, HMMR, HMOX1, HMOX2, HNRNPM, HNRNPR, HOMER3, HORMAD1, HOXA1, HOXA2, HOXD13, HOXD3, HPS5, HPSE, HSBP1L1, HSD17B11, HSP90B1, HSPA12A, HSPA2, HSPA6, HSPB8, HSPBAP1, HTR2C, IBA57, ICAM1, ICAM4, ICOSLG, ID4, IDI1, IDS, IER5L, IFI16, IFI27L2, IFI30, IFIH1, IFIT1, IFIT2, IFIT3, IFT74, IFT80, IFT81, IFT88, IGDCC4, IGFBP1, IGFBP2, IGFBP4, IGFBP5, IGFBP6, IKBKE, IL11, IL15RA, IL17RA, IL1A, IL1B, IL1RAP, IL1RAPL1, IL1RN, IL23A, IL32, IL33R, IL37, IL4R, IL6, IL7R, INA, INF2, INHBB, INKA2, INPP4B, INPP5D, INPP5F, INSIG1, INTS11, IPO7, IRAK2, IRF1, IRF4, IRF7, IRGQ, IRS2, IRX3, ISG15, ITGA4, ITGA5, ITGA7, ITGA9, ITGB2, ITGB8, ITIH5, ITK, ITPR2, IVNS1ABP, JAG1, JAM2, JAZF1, JPH2, JUN, JUP, KALRN, KANSL1L, KAT2B, KAZALD1, KCNC4, KCNJ10, KCNK1, KCNK6, KCNK9, KCNN3, KCNS3, KCTD15, KDELR3, KDR, KHDRBS3, KIAA0040, KIAA0586, KIAA1217, KIAA1755, KIF13A, KIF13B, KIF1A, KIF3A, KIF6, KISS1, KIZ, KLF15, KLF2, KLF7, KLF9, KLHL24, KLHL28, KLHL29, KLK5, KLK6, KMT2E, KPNA1, KRCC1, KRT14, KRT15, KRT16, KRT18, KRT27, KRT34, KRT6A, KRT6B, KRT6C, KRT7, KRT75, KRT78, KRT8, KRT80, KRT81, KRTAP3-1, KRTAP3-2, KYNU, LAMA1, LAMA2, LAMA4, LAMA5, LAMB1, LAMC2, LANCL1, LAT2, LBH, LCN2, LCTL, LDAH, LDB2, LDLR, LDLRAD4, LEF1, LFNG, LGALS8, LHX1, LHX6, LIM2, LIN7A, LINGO1, LIPG, LIPH, LMCD1, LMO2, LMTK1, LONRF1, LONRF2, LOX, LOXL1, LPAR1, LPAR6, LPCAT2, LPL, LRCH2, LRFN4, LRG1, LRIG3, LRP12, LRP2, LRP6, LRRC15, LRRC20, LRRC34, LRRC8E, LRRK2, LRRN4, LSAMP, LTBP2, LY6K, LYN, LYPD6, LYST, MACROD1, MAF, MAG, MAGEE1, MAGI2, MAN1A1, MAOA, MAP2, MAP2K6, MAP3K1, MAP3K12, MAP3K7CL, MAP3K9, MAP7, MAPK11, MAPK12, MAPKAPK3, MAPT, MARCHF4, MARCKS, MAST4, MATCAP2, MATN3, MB21D2, MBD6, MBLAC2, MBNL1, MBP, MCF2L, MCOLN3, MCUB, MDFIC, MDM4, ME1, MEAK7, MED31, MEF2A, MEF2C, MEGF10, MEGF9, MET, METTL8, MEX3A, MFAP5, MFSD12, MFSD2A, MGLL, MGP, MGST1, MIB1, MICAL2, MIMS1, MIS18BP1, MITF, MLF1, MLH3, MLKL, MMAB, MMP1, MMP16, MMP19, MMP8, MNS1, MOSMO, MOSPD2, MOXD1, MPDZ, MPPED2, MPZ, MPZL1, MROH1, MSC, MSX1, MTR, MTRF1, MTSS1, MTUS1, MUC12, MUC20, MUC3B, MXI1, MXRA7, MYADM, MYCL, MYCN, MYEOV, MYH10, MYL10, MYL9, MYLIP, MYLK, MYO10, MYO1D, MYO5B, MYO6, MYOZ2, MYRF, N4BP2L1, NAB2, NACAD, NAGS, NALF2, NAMPT, NAP1L2, NBEA, NBPF1, NCALD, NCF2, NCR1, NDST2, NEBL, NECTIN1, NECTIN4, NEDD4L, NEDD9, NEK4, NEO1, NEURL3, NEXN, NFAM1, NFASC, NFATC1, NFATC2, NFIA, NFIB, NFKB2, NFKBIA, NGF, NHLRC3, NIBAN1, NID1, NIPAL3, NKX3-1, NLGN1, NLRP12, NLRP2, NLRP3, NLRP5, NMNAT2, NNT, NOG, NPAS3, NPL, NPPB, NPTX2, NR0B1, NR4A2, NRCAM, NRG1, NRIP3, NRTN, NRXN3, NT5C3A, NT5E, NT5M, NTF3, NTM, NTN1, NTRK2, NUAK2, NUDT14, NUDT6, NUF2, NUTF2, NXN, OASL, OLFML2A, OLIG1, OPN3, ORM1, ORM2, ORMDL3, OSGEPL1, OSMR, OSR2, OTUB2, OTUD7B, OTULINL, OXR1, OXTR, P2RX5, PAG1, PALM2AKAP2, PAPPA, PAPSS2, PAQR8, PARD3B, PARD6G, PAWR, PCDH12, PCDH7, PCGF5, PCMTD1, PCOLCE, PCSK1, PCSK5, PDCD4, PDE4B, PDE7B, PDGFB, PDK4, PDLIM5, PDLIM7, PDPN, PDS5B, PDZD2, PDZRN3, PEG10, PELI1, PELI2, PELO, PEX1, PFKFB4, PGAP1, PGAP6, PGM2L1, PHACTR1, PHF3, PI3, PIBF1, PIEZO2, PIGM, PIK3AP1, PIK3R1, PIKFYVE, PIR, PISD, PKD2, PKDCC, PKNOX2, PLA1A, PLA2G4A, PLA2G4C, PLA2G7, PLAAT1, PLAC9, PLAU, PLAUR, PLCB1, PLCD3, PLCD4, PLCXD2, PLEK2, PLEKHA4, PLEKHB1, PLGLB2, PLIN3, PLP1, PLPP2, PLS1, PLSCR4, PLTP, PLXNA2, PMAIP1, PMS1, PNP, POLD4, POLK, POLR2F, POLR2L, PORCN, POT1, POU3F2, PPARD, PPARGC1A, PPBP, PPIF, PPP1R12B, PPP1R9A, PPP2R1B, PPP2R2C, PPP2R5B, PPT2, PRDM13, PRIMA1, PRKAA2, PRKAG2, PRKD1, PRKD3, PROM2, PRRX1, PRSS1, PRSS2, PRSS23, PRSS3, PRSS33, PRSS35, PRUNE2, PSG1, PSG2, PSG3, PSG4, PSG5, PSG6, PSG7, PSG9, PSORS1C1, PSTPIP2, PTAR1, PTCH1, PTEN, PTER, PTGES, PTGR3, PTHLH, PTK6, PTK7, PTN, PTPN13, PTPN22, PTPRE, PTPRZ1, PTX3, PVR, PYROXD2, QKI, QPCT, QPRT, RAB11FIP1, RAB11FIP5, RAB30, RAB33A, RAB38, RAB3B, RABEP2, RAC2, RADX, RAET1E, RANGAP1, RAP1A, RAPGEF5, RASSF7, RAVER2, RB1CC1, RBAK, RBKS, RBM24, RBM47, RBMS2, RBMS3, RBPMS, RCBTB2, RCHY1, RCVRN, REEP1, RELB, REPS2, RETREG1, REV3L, RFFL, RFLNB, RFX5, RFX7, RGS19, RGS2, RHCG, RHOBTB1, RHOC, RHOF, RHOJ, RHOU, RILP, RIN2, RNASE1, RNF125, RNF128, RNF150, RNF207, RNF7, RNMT, ROBO4, ROPN1, ROPN1B, RPH3AL, RPL27A, RPS6KA2, RPS6KA5, RRAS2, RSPO4, RTN1, RUNDC3A, RUNX1, RXRG, S100A1, S100A16, S100A2, S100A3, S100B, SALL1, SAMD13, SASH1, SBF2, SBNO1, SCAPER, SCARA5, SCARB2, SCARF1, SCCPDH, SCD, SCML4, SCN1B, SCRG1, SDC1, SDC4, SDK2, SDR16C5, SDSL, SEC14L1, SEMA3C, SEMA3F, SEMA4B, SEMA5A, SEMA7A, SEPSECS, SEPTIN6, SERINC2, SERPINA1, SERPINA3, SERPINB1, SERPINB2, SERPINB7, SERPINB8, SERPIND1, SERPINE1, SERPINE2, SERPINF1, SERPINF2, SERPING1, SESN3, SETDB2, SFN, SFXN1, SGCD, SGCE, SGK1, SGK3, SGMS2, SGPL1, SGTB, SH2D1B, SH2D2A, SH2D3A, SH2D5, SH3BGRL, SH3GL2, SH3RF2, SH3RF3, SHC4, SHISA2, SHISAL1, SHTN1, SIGIRR, SIPA1L2, SLC12A7, SLC12A8, SLC13A3, SLC14A1, SLC16A10, SLC16A2, SLC16A3, SLC16A6, SLC18A1, SLC18B1, SLC19A2, SLC1A4, SLC22A4, SLC23A2, SLC24A3, SLC25A27, SLC25A45, SLC2A11, SLC2A12, SLC2A4RG, SLC2A6, SLC2A9, SLC35C1, SLC35E4, SLC35F1, SLC35F3, SLC41A2, SLC43A2, SLC44A1, SLC45A1, SLC4A11, SLC52A3, SLC5A4, SLC6A15, SLC6A20, SLC7A1, SLCO1B3-SLCO1B7, SLITRK6, SLU7, SMAD3, SMAD5, SMAGP, SMARCA1, SMC3, SMC4, SMCO4, SMURF2, SNCA, SNF8, SNRPN, SNTB1, SNX1, SNX10, SNX29, SOCS1, SOCS3, SOD2, SORBS1, SORBS2, SORCS1, SOX11, SOX2, SOX4, SOX5, SOX6, SOX9, SPANXA2, SPANXB1, SPANXC, SPATA13, SPATA6, SPHK1, SPINT2, SPNS1, SPNS2, SPOCD1, SPOCK1, SPON1, SPON2, SPP1, SPRY1, SPTB, SPTBN1, SPTLC2, SQSTM1, SRGAP2, SRGAP2C, SRPX2, SRSF11, SSPN, ST3GAL6, ST6GAL1, ST6GALNAC3, ST6GALNAC4, ST6GALNAC5, ST8SIA1, ST8SIA5, STAC, STARD10, STARD4, STC1, STC2, STEEP1, STK11, STK40, STON1, STOX2, STRBP, STS, STX1A, STXBP1, STXBP6, STYK1, SULF2, SUSD5, SVIL, SWAP70, SYN3, SYNE2, SYNE3, SYNGR2, SYNGR3, SYNJ2, SYNJ2BP, SYNM, SYNPO, SYPL2, SYT12, SYT6, SYTL3, SYTL5, SZRD1, TAOK3, TASOR, TAX1BP3, TBC1D15, TBC1D16, TBC1D2, TBC1D4, TBC1D8B, TBCB, TBL1X, TBX2, TBXA2R, TCF12, TCFL5, TDRD3, TEAD3, TENT5A, TET3, TF, TFAP2A, TFCP2L1, TFE3, TFF2, TGDS, TGFB1, TGFBR3, TGM2, TGM3, THEM4, THNSL1, THY1, TIE1, TINAGL1, TJP2, TLCD2, TLCD4, TM4SF1, TM4SF18, TMC6, TMCC3, TMED8, TMEFF2, TMEM100, TMEM106B, TMEM117, TMEM130, TMEM132A, TMEM135, TMEM151A, TMEM158, TMEM170B, TMEM200A, TMEM200C, TMEM217, TMEM229B, TMEM38A, TMEM40, TMEM47, TMEM67, TMPRSS3, TMTC1, TMTC2, TMTC4, TNFAIP1, TNFAIP2, TNFRSF10A, TNFRSF19, TNFRSF1B, TNFRSF25, TNFRSF9, TNFSF13B, TNIK, TNIP1, TNNT1, TNS1, TOR4A, TP53I11, TPD52L1, TPM1, TPM2, TPR, TRANK1, TRIB2, TRIM2, TRIM25, TRIM29, TRIM47, TRIM63, TRIM8, TRIM9, TRMT1L, TRNP1, TRPM2, TRPM3, TSPAN10, TSPAN11, TSPAN14, TSPAN15, TSPAN17, TSPAN18, TSPAN2, TSPAN32, TSPAN5, TSPAN7, TUB, TUFT1, TXNDC16, TXNRD2, TYR, TYRP1, U2AF1L4, U2SURP, UBD, UBE2E2, UBE2H, UBL3, UBR5, UCHL3, UGT2B28, ULBP2, UROS, USB1, USP48, USP53, USP6NL, VANGL2, VAPB, VASN, VASP, VAT1L, VCX2, VEGFC, VEPH1, VGF, VIPR1, VMO1, VOPP1, VPS13A, VPS13C, VPS13D, VRK3, VSIR, VSTM1, VXN, WASF3, WDR19, WDR35, WDR72, WFDC3, WFDC5, WFS1, WIPF1, WNK4, WNT7A, WNT9A, WTIP, WWC1, XAGE1B, XDH, XRN1, XYLB, XYLT1, YIPF6, YPEL1, YPEL2, YPEL4, ZBTB1, ZBTB10, ZBTB44, ZBTB46, ZC3H11A, ZC3H12A, ZC3H13, ZC3H6, ZC3HAV1L, ZCCHC14, ZCCHC24, ZDHHC20, ZDHHC23, ZDHHC9, ZEB2, ZFYVE16, ZIC2, ZKSCAN1, ZMAT3, ZMYND12, ZNF114, ZNF185, ZNF197, ZNF277, ZNF280D, ZNF345, ZNF367, ZNF385A, ZNF397, ZNF451, ZNF469, ZNF608, ZNF615, ZNF641, ZNF658, ZNF704, ZNF792, ZNF827, ZNF883, ZRANB3
